Source: Rummagene, which extracts columns of genes from supplementary tables. Genes are given as human symbols even where the study used another organism, and not in the table's order.

Genes (13): STARD6, TMED10, NECTIN2, MC1R, TMEM106B, PICALM, BIN1, MTHFR, KL, CENPO, SPI1, RIN3, APOE
Column: 12888_2022_3756_MOESM1_ESM.docx-0-Gene; 12888_2022_Article_3756.nxml--Closest_gene
Caption: out for analysis, specific information for each gene is given in Table 5 in **Supplementary Material**  Additional file 1: Supplementary Table 5. Detailed information of SNPs in fourteen GWAS-linked genesa

Paper: PMC8822756
